Paper: PMC5643512
Gene lists read by software from the paper's tables and supplementary files (Rummagene). Names were converted to human gene symbols, whatever the organism studied; row order is not kept.

Column: 41598_2017_Article_13501.nxml--Markers
Genes (7): CD14, EGFR, ZEB1, ALB, AFP, PTPRC, CD68
